Paper: PMC5575603
Source: Rummagene, which extracts columns of genes from supplementary tables. Genes are given as human symbols even where the study used another organism, and not in the table's order.

Column: cancers-09-00100.nxml--Gene
Caption: (SU-DH-L-1, KARPAS-299 and KiJK) were compared to T-cells or ALK(−) ALCL (Table 2 and **Table 3**)  List of coding genes silenced by DNA methylation in ALK(+) ALCLP16 INK4aTNF-αNFATC1BIMSHP1STAT5AILR2-γZAP70CD3SLP76CD28CTLA-4
Genes (7): BCL2L11 CD28 CTLA4 LCP2 NFATC1 STAT5A ZAP70
